Gene lists read by software from the paper's tables and supplementary files (Rummagene). Names were converted to human gene symbols, whatever the organism studied; row order is not kept.

Genes (24): HBB, ALDOA, VIM, FN1, PRDX2, C3, COL1A2, CAT, COL6A2, PGK1, VCP, GANAB, COL6A3, SERPINA1, ENO1, GSN, APOA1, AHNAK, HBA1, FLNB, FGB, TF, PKM, LMNA
Column: oncotarget-11-3998-s003.xlsx-100_valid_values-T_Gene_names

Genes (1956): PEPD, H1-3, XPNPEP1, ATP6V1H, FARP1, C6, BCKDHA, DCPS, F13A1, RPSA, H2AC21, AIFM1, ASPN, CA9, SLC44A1, OLA1, ADAR, VAMP8, IFT27, DYNC1I2, PDE12, OLFML3, APEH, ARL6IP5, MT-ATP8, LRP2, RNPEP, ARPC2, MRPS2, MCCC2, ECM1, ABCA8, PPP2R1A, TSPAN3, PALLD, CMAS, CRYL1, C8orf82, SERPINB6, FEN1, EZR, COX7A1, TPI1, ITGA6, SCFD1, FBN1, ADGRF5, OCIAD1, TRIM28, COL4A3, PAICS, VAT1L, PRAF2, ACSM2A, CDH13, UQCRC2, HNRNPD, CNDP2, DNM1, CDH1, ILKAP, P4HA2, C8B, HDHD3, MMP14, TTC38, STAU1, FAH, FREM2, CKAP4, KCTD12, KYAT3, NCEH1, BANF1, ADAMTSL1, ASAH1, RCC2, MRPS28, STIM1, S100A6, SDHAF2, PVALB, SLC25A24, ISG15, RAB5A, SLC75A1, USP5, HRG, CARHSP1, RHOT1, UTS2, SDCBP, COPZ1, MRPL4, COX7A2, MGST2, TXNDC5, EBP, CHDH, FAM162A, AP1G1, EPS8L2, UBE2I, NAGK, PFKL, HNRNPK, A1BG, ARL8B, ATP5PD, VDAC2, ENO2, SRSF7, IVL, SPARCL1, PSMC6, RPL24, PCNA, ACSM2B, ACIN1, HNRNPA2B1, CYB5R3, MGP, BCAM, RUVBL1, GSTK1, C5, RBM39, SRSF2, ATP5F1B, MARCKS, ME2, L3HYPDH, CRYM, FECH, TRIM2, AMN, FAU, RPL18, SNRPA1, YWHAH, LRPPRC, C1QBP, FABP1, HYOU1, AFG3L2, CLCNKB, HACD3, SLC4A4, CUBN, MYEF2, PDIA5, STX7, MRPS18A, PTBP1, GSTM2, LAMTOR3, SPCS2, GPX8, HACL2, SLC35F6, CMBL, COL5A1, ELANE, TYMP, C1S, HVCN1, TKFC, GCDH, ST14, PAFAH1B3, CCT6B, FTCD, TAPBP, AUP1, GBP7, SF3B2, BPI, IGFALS, NDUFS7, PLBD1, FGB, SPTB, SLC2A1, ENO1, RNPS1, EMD, PLOD1, STMN2, PSMD9, PTGIS, NID2, MCAT, CORO1C, CMA1, STOML2, RAP1GDS1, CKB, ALDH3A2, TSPAN7, HADH, CRYZ, CD44, RCN3, FGA, LARS1, HDLBP, MMRN1, GFM1, GPRC5C, FLII, NDUFS1, ERAP1, GPC1, LAMB1, MT-CO2, VCL, SLC25A13, HNRNPH3, CPSF6, SEC61G, PGM1, PHGDH, ASCC1, ATP6V1G3, SLC25A4, CPNE3, SIGLEC16, GPX1, GATM, ACAD10, PPA1, INPP5J, EML2, MECP2, ACLY, GLOD4, SCPEP1, RCN1, PSMD2, GYPA, FKBP7, TUBB2A, PRRC2C, ATP5F1C, ANP32B, COL12A1, HBG1, PSMA3, CAV1, SCCPDH, PRPF8, CAPZB, APOA2, GNG12, GALM, CPOX, GMPR2, TNC, HBD, AKR7A2, AMER3, VKORC1L1, RPS19, SNRPE, ACTR2, KRT18, IMPA1, HP1BP3, ACBD3, MRPS7, ZYX, SNRPA, SNX5, CISD1, GNAI2, LRRC15, PBXIP1, ALAD, ITGA5, MPO, RAB11B, AOC1, IGF2BP3, PRELP, LMNB1, UQCRB, AARS1, ESD, TOMM22, IARS2, HNRNPM, XPO1, ITGB2, PHB1, ERP44, NIPSNAP2, F12, KBTBD11, NAA15, DYNC1H1, CPNE1, ATP5ME, KIF13B, MAPRE3, HSPD1, SCGN, HSDL2, HLA-DRB5, STAT1, SQOR, RPL13, NONO, PALM, SUCLG1, GLYAT, STEAP4, RPL34, CDC5L, PRSS3, SLC3A2, EIF3G, SAE1, EIF4H, GALK1, RPS3, DELE1, UAP1L1, C1QA, TUBA4A, ARHGAP18, TPD52L2, SPTBN1, RACK1, NPEPL1, PDCD6IP, AMACR, CALU, EEF1G, TBC1D24, STX12, NAMPT, RPS20, OLFM1, HTATSF1, DNPH1, TUBB, MX1, PGM2, RTN4, CATSPER3, SEC31A, MACROH2A2, GDA, TMEM256, COL18A1, TBC1D2, KIF21B, LMNA, SULT1C2, MNDA, RENBP, A2M, U2AF2, PRDX2, TAF15, SCARB2, GOT1, AHSG, TNXB, CAPN1, SPR, LMO7, UMOD, MRPS34, CAMK1, CD63, AOC3, ACP5, PLEKHO2, CBR4, COX6B1, ITGB5, DMAC1, TINAG, PMM2, CST3, TAP2, PSAP, LAP3, FBXO7, MAP1B, SSB, SH3BGRL, CERS2, DNPEP, PCBP1, PPIA, MACROD1, ALDH7A1, HNMT, TMED10, COL6A1, CALD1, BGN, FOXRED1, ECI1, IQGAP2, SOD2, MYH11, TSPO, SUOX, MSN, PFKM, TRAP1, PTGES3, SCO1, FDX1, AGA, NHERF1, FUBP1, COPS5, PFKFB2, CTSH, CTSB, ERP29, SURF4, TPD52, PRDX6, BAG3, AKR7A3, ANKRD40, SFN, DPP7, TIMM44, DDX1, LTA4H, MAVS, KLK1, AZGP1, MAN1A1, NEDD4L, ANXA1, NIT1, RAB6A, HSPA2, HSD17B11, POSTN, PUF60, QKI, PPP1R14B, NOTCH3, CYBB, B2M, HLA-B, EIF3E, EIF4EBP1, IVD, AK4, AHNAK2, CFTR, COLGALT1, CEACAM6, PGRMC1, ADH5, MPP1, EIF2B5, ALKBH4, NT5E, UGDH, SPTAN1, QPRT, PIP4K2C, GNAS, GPD1, EIF2S2, MIF, SRI, PLPBP, ABCE1, CAPN2, GLB1, TRAPPC11, CFD, PYGL, SMTN, HSPB1, PRKAR2A, IDH2, SPP2, ATP6V1F, EPS8, VPS37B, RELA, TMEM258, ERMP1, DHRS7, MOB1B, NDUFAF7, PDLIM2, ATP1B1, IGFBP3, NDUFAF2, FABP3, STAC2, BCKDK, FMNL1, TOMM70, RPS8, MAP4, TNS1, ERH, PDHB, DGLUCY, HOGA1, PLG, GDI1, LRRC47, PHB2, PREP, HNRNPH2, HSD17B8, CD14, STMN1, EIF4G2, PTER, RBM14, DES, ATG3, LONP1, SLC25A12, NDRG1, BKGD, EML4, PPIB, SUB1, TMPO, MPST, CROCC, HEXB, BAG6, SAFB, CARS1, MRPL40, ARCN1, AHCTF1, RPLP1, CSTB, DPEP1, CGNL1, HTATIP2, NNT, ERGIC1, RPLP2, RPS5, GYS1, HM13, PRPF19, ACAT1, YBX1, NIPSNAP1, NUDT19, LMNB2, CHP1, ORM2, UBXN6, BLMH, ARMCX1, PLAA, RSU1, PCMT1, USO1, C7, RPL23, RPL28, RAB10, EHD4, GSTO1, ISYNA1, EIF3B, PA2G4, DDRGK1, TARS1, ATP5PO, THRAP3, GBP1, PDCD5, DNAJA3, UGP2, JCHAIN, COPS8, NAXE, PCBD1, PPIL2, PFAS, COL6A2, SYNGR2, S100A4, ANGPTL2, IDH1, RPL7, CHCHD3, HSPG2, ANXA3, LPP, PSMD6, ERO1A, S100A9, ADIRF, CRAT, RDH13, RPS21, MRPL38, SQSTM1, NUCLEOLIN, DARS1, ELOB, APOOL, MAGED2, ITGAM, LMAN2, SLC37A3, ABHD11, SRSF3, PRDX5, TPM4, BDH2, QTRT1, FASTKD4, PRKCD, RALGAPA2, SERPINA3, TSTD1, PKM, HSPH1, EEF1D, HSD11B2, YAP1, CORO1A, H1-2, ACE2, RPL8, FYCO1, RNASE3, ARHGDIB, API5, JUP, CSE1L, MLEC, CA1, CSK, ITIH1, PTPMT1, GGACT, FABP5, RPL23A, COL8A1, RPS7, PROS1, L2HGDH, CCT4, S100A11, TARDBP, EFHD2, NDUFA9, NAT10, SLC13A3, MYO1C, LBR, GPT, TOLLIP, PSMD3, PAH, ANP32A, COL5A2, SKP1, PGAM1, ABHD10, GPHN, ASS1, PCK1, C1QC, SLC25A1, EIF6, CTSD, GNPNAT1, TPT1, SNX3, FKBP10, RALY, DNAJA2, PURA, PC, ESYT1, RAB1B, H1-4, ALDH1L1, LRP1, PFN1, GFPT1, TOMM20, TXNDC17, PPM1A, SRPRB, AIMP1, SPP1, HCFC1, UCHL1, PXDN, RPS11, COPS3, COL21A1, PBLD, PRDX1, DIAPH1, NAPRT, CSRP1, HTRA1, MICOS10, M6PR, EEA1, PDLIM5, WBP11, DNAJB11, AHSA1, SCRN1, CFL1, AHNAK, PPP3CA, SFXN2, PLIN2, DHX9, IGFBP1, SF3B3, PLPP3, GAA, GORASP2, PPP1R13L, H1-0, S100A8, SRRM1, RER1, PPP1R7, CA12, BDH1, RAP1A, ATP6V1B1, ATP5MF, NIT2, JMJD7, GNB1, CISD2, DLAT, CLTB, RPS24, PGRMC2, ALOX5AP, RPL12, SAA2, RBP4, DDC, ACSS1, PPP1CA, HINT1, FTH1, TM9SF2, ECSIT, TMEM33, LCP1, GNS, RPS18, RPL32, EIF4A2, CRABP1, CCT2, PNPT1, BSND, LGMN, HSPA5, CAMP, ACSL1, MYRIP, TMEM63A, TPPP3, MYO5C, ORM1, ANPEP, POR, GOLM1, CTSC, TMT1B, COL2A1, MTHFS, HSPA9, ALDH8A1, MVP, GGT5, ISOC2, ATP6V1D, CNIH4, ILK, ACADL, CFH, PGP, SNRPD1, CES2, GRHPR, BCL2L13, RPS2, DHX15, FLNC, TAP1, UQCRQ, DAB2, HLA-C, PEBP1, PELP1, AHCY, PRKDC, C1R, HMGB2, APOA4, FCGR2A, FKBP9, ARPC3, PFKP, CAP1, PRDX3, COX5A, NDUFB10, DLST, ACO1, TPM3, SLC12A1, ITFG1, COL14A1, HLA-DQB1, CLIC1, CNN3, SH3GLB2, PSMD5, AMPH, FERMT3, C4A, C3, H1-1, LIMA1, CFHR3, NDUFAF4, ACADSB, PGAM5, SLC22A2, EXOSC3, GTF2I, CCDC22, PAFAH1B2, SORBS3, FKBP1A, APOL2, LDAH, PLLP, MLYCD, RPN1, NDUFS2, CCT8, PDLIM1, MAOA, PSMB4, RPL35A, COQ6, HNRNPR, ACSS3, GUK1, ADD1, GSS, SUMF2, TWF1, TTN, GAPDH, NFU1, AOX1, ETFDH, AK2, FAHD1, EWSR1, UGT2A3, PDHA1, NPM3, CFI, PMPCB, CAST, ADRM1, MTHFD1, STIP1, ITGA2B, BBOX1, FOLR2, RPL22, AKR1D1, KIF5B, PPP1R12A, ETF1, ADNP, LARS2, XRCC6, NAGA, SNRNP200, OSBP, ALDH6A1, GOT2, PPA2, ADD3, SDHB, SOD1, ATAD3A, FAM120A, SMIM20, RPA3, PRKAR1B, UQCRC1, AK1, LTBP4, STK4, CTSS, PSMA7, BASP1, RETREG1, SLC22A6, TUBB6, NDUFB11, COBLL1, CPT1B, ATP5MG, CCT7, CAND1, RTCB, COL4A5, SCARB1, CFHR5, COX17, LIMCH1, NPM1, APOC3, GPI, FKBP4, MUC1, RPL5, DDX21, SDC4, SERPINC1, HPX, FBLL1, CDC37, PARP1, TFRC, ALDOC, RPL7A, COXFA4, SCRIB, MMP9, APOE, EPX, EFHD1, CLTA, GSTT1, PPP1R9B, ATP6V0D2, DECR1, ACTN1, REXO2, IQGAP1, SCAMP2, PPP1R18, SON, FGG, NPEPPS, MRPL37, KNG1, LASP1, HLA-DRB1, HAAO, CYBA, ATP6AP1, NARS1, CAPG, ACAD8, NUDT21, CLIC4, PRKAA1, RHCG, SFPQ, FSCN1, SELENBP1, DCXR, VPS35, RPL35, TLN1, RNH1, C2, H1-5, RPL10A, CNOT1, UBE2L3, C10orf67, PCYOX1, SERPINF1, BHMT, TOR1AIP1, PLCG2, ACE, PFN2, CTSG, COL4A1, FASN, CYC1, GSDME, UFD1, COQ9, SGSH, LLGL2, GPNMB, RP2, ANXA6, PDIA6, ACY3, RPL6, SNRPF, UROD, ATP6V1C1, ARHGAP6, MCCC1, CCAR2, PNKD, ACP3, PDXK, PABPC4, HNRNPC, LGALS4, DPP3, DBT, CAVIN2, GSTA2, RPL4, MPC2, PITRM1, CRIP2, COX5B, RSRP1, ATP6V1C2, RPS23, SPTBN2, RPL9, EPHX1, SDHC, FBL, CA2, TMEM205, ACADM, RAP2B, NAP1L1, ILF3, ACAA1, S100A10, SEC61B, QSOX1, MAT2A, ZNF268, RBM25, IMPA2, STT3B, HYI, TTC21A, TMT1A, RBBP9, PGLS, MT-CO1, EPRS1, OXA1L, ATP5PB, MRC2, THOC2, SLC25A3, CPT2, APOH, CNPY2, PML, NDUFA13, PDLIM3, IPO7, TUBB3, ME3, ARPC1B, FKBP2, SNX1, PGM5, NDRG2, COL1A2, STAT3, DDX17, CAVIN1, ACO2, ALDOA, SLC5A12, TNS3, ALDH2, FUCA1, LDHA, ALYREF, GSR, HK1, SNX12, NAPA, PCCB, SIRT5, HDDC2, DMTN, CD74, GPD2, COG3, SYPL1, NCBP2AS2, PADI4, F9, PCYT1A, ELAVL1, PSMA4, FLOT2, CKMT1A, HDGF, AMPD3, MAPRE1, COX20, EEF2, NDUFB9, TKT, CRP, ACP1, ASPA, FBLIM1, CNN1, RPL31, HINT2, ANXA7, RPS9, RANBP1, COPB2, CASP8AP2, DLD, IBA57, CAPNS1, DNM2, FLNB, SORBS1, MTPN, HMGB3, NANS, SCAMP1, DERL1, RTN4IP1, LAMB2, DARS2, CPVL, RABL6, ACSF3, TOMM34, TMED9, RPL3, KIF21A, VTA1, MYH9, SRSF1, TMSB4X, PRMT5, FH, YWHAZ, RALA, COPB1, HSPA4, ASL, RAN, VWA8, APOA1, RPS15A, SRC, EMILIN1, RPL18A, LARP1, CCT3, PYGB, SF1, MAP1S, IDH3B, BPGM, HSPB8, SHMT1, CAPZA2, FHL1, ENTPD1, SMAD3, CTTN, C9, NRIP2, PDLIM4, CYCS, CTNNA1, MDH2, STXBP5, PPIF, DCTN2, PLOD3, GNAQ, HPRT1, PHF12, MRPL16, DPP4, SCIN, ATP6V1E1, SYNGR3, SFXN1, LAD1, PALM2AKAP2, RAB7A, PDAP1, SND1, HBG2, HMGCS2, APOF, CYB5A, NDUFV2, BZW2, RPLP0, SEC24C, LGALS9, H6PD, SYNPO, GGCT, ASRGL1, PSMB2, FLNA, TOMM40, LAMA4, HNRNPL, AKAP12, PRKAR1A, TAGLN2, TSFM, IMPDH2, CLU, DCN, CBR1, DUT, PRTN3, RPS14, CPQ, ENPEP, XRN2, PMVK, ATIC, CSRP2, GET4, PRR4, HEBP1, EHD2, ARAP1, PDHX, MRPL12, KGD4, HIBCH, MYH10, GSTZ1, RXRA, ITGA1, PSMB8, BCAP31, S100P, C8G, NES, RAB21, CPT1A, NAGLU, ACOT11, SARS2, RAD23B, COL11A1, EPDR1, PLVAP, PRCP, CCT5, BUD31, SFXN3, ATP6V1G1, PCBP2, ACAA2, LGALS3BP, RPS6, SAMHD1, PRKCSH, SORD, FTL, RPS12, AK3, ICAM1, PTGDS, PPL, YTHDF3, POLR1A, CTNND1, CDC42, TPP1, TALDO1, ATP1A1, NEK9, HBB, KHSRP, ANK1, PSMB1, PECAM1, COX4I1, CFB, ARPC4, LUM, SUGT1, KATNAL2, RAB14, VTN, DDX46, F10, SF3B1, CCDC9B, COL4A2, SMIM24, FDXR, SNRNP70, HADHB, COX6C, STXBP2, HSPA12A, MTDH, LAMTOR1, YWHAQ, RPS28, ANK2, SRP72, THSD4, TMX2, PKLR, TBCB, LRRC10B, TRAM1, SF3A1, FKBP11, LYPLAL1, QDPR, VCP, PCCA, RPS27, TFAM, TXNL1, TST, ANXA5, HSP90AB1, HLA-DRA, LRRC59, SERPINA4, ALDH4A1, SSR3, DAP3, CYFIP1, GRSF1, TBCA, TES, AZU1, AKR1B1, NDUFV1, HNRNPDL, SERPING1, NDUFS8, ECHS1, SIRT3, XRCC5, GCN1, DBN1, ACOT7, UPP1, VWA1, DNAJB1, ARHGDIA, ARHGAP1, CDH6, DCD, LSM3, TRIOBP, HLA-A, VDAC3, FAM151A, EIF4A1, RPL19, PNP, NDUFB8, DDX5, EEF1B2, FABP4, TMEM109, ACOT13, NUMA1, PSMC1, RABAC1, IPO9, APOD, FGD4, TIMMDC1, ATP6V0C, SNAP23, CAT, ATP1B3, BLVRB, EIF3K, MST1, DEK, P4HB, EIF5B, DSTN, SNRPD2, THY1, ECI2, RPL11, CAPS, TGM2, HSPE1, RPL27A, EHD1, TARS2, OGN, RAD23A, CSPG4, HNRNPAB, CLPP, CD9, MMUT, LGALS1, CD177, TAGLN, HNRNPUL2, VWF, IFI30, HNRNPU, MOGS, PTPRC, NFKBID, HIC1, HSP90AA1, VIL1, C4BPA, COL5A3, BLVRA, EIF2S1, RUVBL2, DBI, PLS3, HIBADH, TMSB10, S100A13, RPA1, PALM3, NID1, ARMCX2, LCN2, RECQL, RPL36, PGLYRP2, GGT1, EIF4G1, MAPK3, MYL6, PTPN6, OGDH, ATP6V1A, OPA1, COX7A2L, CP, FKBP3, HNRNPA3, DBNL, TGFBI, BSG, COL1A1, ATP5MK, ACADVL, ANXA4, RAP1B, GCA, ARPC5, LRCH4, HEXA, SSR4, HNRNPH1, CORO1B, ATP6AP2, SUPT16H, COPA, LYZ, LRG1, GLTP, CBX3, SLC5A1, RAP2C, SDC1, LTBP1, GMPS, FXYD2, FABP7, PGK1, CDHR2, CAD, COL6A3, FARSB, DNAJC5, PSMA1, PAPSS2, USP9X, SUCLG2, TUFM, RPS27L, AIP, VPS13A, RPS25, CRYAB, PLEC, DYSF, SSBP1, GSTP1, HLA-DPB1, PSMB9, MRPL11, CMC1, UGT2B7, AGMAT, C8A, ATP5PF, MAT2B, NDUFB4, TXNRD1, ECHDC2, LPGAT1, KHK, SPTA1, LAMP1, TINAGL1, MRPL19, YWHAG, KPNA2, MAP2, MME, PLIN3, SRP14, IAH1, RAB13, NUDCD3, CES1, COASY, CORO7, ACTL6A, CHMP4B, CASP7, PRDX4, MRPL39, LTF, PDCD4, EFEMP1, PACSIN2, NQO2, NUCKS1, SERPINF2, ITGB1, GNPDA1, TXNRD2, HSPA8, MRPL15, BCAT2, AMPD2, ACSF2, HPS1, HSD17B4, SYNPO2, TIMM9, MYG1, SYNCRIP, SUCLA2, OGDHL, SNRPD3, RPL15, PLA2G4F, NAXD, PSME1, MAPK1IP1L, PICALM, LAMTOR4, CCT6A, ATP6V1B2, PARK7, HADHA, GET3, MECR, KHDRBS1, FN1, LAMP2, SACM1L, ARHGAP24, ARL6, MTX1, YARS2, YWHAB, FBP1, PDLIM7, ATP9A, ALDH5A1, PNPO, IMMT, TMEM214, SLIRP, LDHB, AMT, ALDOB, SAR1A, KPNB1, ARL8A, SORBS2, HUWE1, RMDN3, CYP1A1, DR1, PPP2R2A, ARMC1, CTSZ, APMAP, DRG1, TPST2, STT3A, RPS16, DPYSL2, ABAT, VCAN, TFG, CALR, COA3, LNPEP, SLC4A1, ABHD14B, MGAM, SERPINH1, PDZK1IP1, SERPIND1, GC, APRT, PDXP, HNRNPA1, ITIH5, MRPL50, ENDOD1, BCL2L1, CKMT2, SH3PXD2B, ATP6V0D1, CANX, UBA1, SAA1, SEC23A, CNOT12, SHROOM3, H1-10, PABPN1, MCAM, ANXA11, SCAMP3, FBLN5, SLC23A1, IL18, TXN, GRPEL1, ITIH2, ARSA, CAVIN3, H4C1, PCK2, BOLA2, GSN, TIMM13, TIA1, CDV3, AMBP, AGRN, IFI16, MARS2, ALDH1B1, MAOB, CBR3, PGD, DDX6, HNRNPUL1, MTHFD1L, GANAB, ACADS, ALDH1A3, ZSCAN32, F2, RPS3A, TRIM25, SERBP1, SNX2, MAPK1, ACTN4, AEBP1, SLC25A5, EIF1, DNM1L, TGFB1I1, RDX, PPFIBP1, ARF4, LDHD, ADAM33, DDOST, HLA-G, KYNU, CD163, DIABLO, GOLGA4, ANK3, SOD3, KARS1, LGALS3, SLC25A11, TPR, DPYSL3, C1QB, SERPINB1, WARS1, SERPINA1, EPB41, SF3A3, MAN2A1, OAS3, SAMM50, CPPED1, SAA4, DDAH1, CS, NAT8, HNRNPF, GHITM, PSMC2, ADSS1, HGD, AKR1A1, HSD17B10, RARS1, ACAD9, CLTC, SLC25A6, NAP1L4, MYH14, RBP5, EPB42, MMRN2, NNMT, RTRAF, APOB, GBE1, RBM47, SYNM, CSNK2B, BHMT2, LMOD1, OFD1, ALDH9A1, POTEE, SNCG, GLS, ITGAV, GP1BB, IDH3A, HSP90B1, RPL17, NCF4, PDIA3, MACROH2A1, APOO, RPS15, AP2M1, RAC1, SNTB1, ASPH, STAB1, AUH, IKBIP, RHOG, PARP4, NUTF2, HIGD2A, MAP1A, ECHDC3, RRBP1, TCP1, MRPS9, MYL9, P4HA1, NDUFS3, APCS, EIF4A3, ETFA, ATP5F1A, SPARC, PPT1, TJP2, ATP6V0A4, MAL2, MAPT, VDAC1, RPL27, SRRM2, LYPLA1, RCC1, TTR, LRBA, NSFL1C, HMOX1, PAFAH1B1, TF, HIP1R, CMPK1, DHRS2, G6PD, POFUT1, DMGDH, SLC2A4, GUSB, PUS7, RAB34, LAMC1, MYLK, MPI, PIGR, LETM1, CLYBL, MANF, VARS1, EPB41L1, EHHADH, ADK, DPYS, HLA-DPA1, SHMT2, RAB5C, GPRC5B, CYB5R1, AGL, RO60, SEC22B, ETFB, LANCL1, ANP32E, TMX1, GOLT1B, LBP, OSTF1, DNAJC10, OXCT1, ACY1, UGGT1, CFL2, ARMCX3, ITIH4, GPX3, NSF, AKR1B10, PTPA, RAP1GAP, PTGR1, ARG2, YWHAE, EPB41L3, APOC1, VAT1, MMAB, CDH16, EIF3A, ETHE1, MFGE8, BPHL, G3BP1, COL15A1, APOL1, GMPPB, EPHX2, ELN, TOM1, SEC63, INPP4A, PTMA, GLRX, HSPB6, SDHA, ACAD11, CAPZA1, ECH1, PDK3, LTC4S, GPD1L, PDCD6, ATP2A2, UGT1A6, RPL21, LAMA5, SFXN4, P3H3, FKBP5, MRPL49, APEX1, LMAN1, PON1, STOM, CRTAP, HBA1, PLEKHA7, COPG1, PSMC3, FUS, MATR3, ALDH1A1, HIGD1A, AGT, EDC4, PFDN2, BLOC1S2, FIS1, MTCH2, GLO1, GDI2, SORL1, ADSS2, HCLS1, PDIA4, MDH1, BCAT1, CTNNB1, GCLC, RSL1D1, RPL29, CTH, PRPF4, P3H1, VIM, RPS13, OPLAH, LPCAT2, USP14, WDR1
Column: oncotarget-11-3998-s003.xlsx-all_identified_proteins-Unnamed_142

Genes (180): ATP6V1B1, HSPD1, PRDX6, ENO1, UQCRB, COA3, H4C1, ACADS, LDHB, COX4I1, DECR1, VDAC1, PLS3, ATP6V1A, HSPG2, GSTK1, COL6A2, TPI1, CYB5R3, AK3, ACAT1, HBB, NNT, COL18A1, PTBP1, RAN, C3, PYGB, PDIA6, HIBADH, CKB, ANXA5, HSP90AA1, XRCC6, CAT, PDIA3, UQCRC1, PDHB, CANX, IVD, EEF1G, SERPINA1, ALDH1L1, ACTN4, PRDX2, DLAT, HSPA8, SUCLG1, HP1BP3, GOT1, VCP, AHNAK, VIM, HNRNPA1, ATP5F1B, PRDX1, HNRNPU, ETFDH, RPL6, GPI, SLC25A3, HSPA9, UQCRQ, SOD2, ECI1, PRDX3, SUCLG2, DLD, HNRNPK, SDHA, VCL, GAPDH, ACSL1, UBA1, PDCD6IP, FTH1, ECHS1, MSN, TLN1, OGDH, PGK1, FGB, PHB1, CA2, MACROH2A1, LAMA5, LONP1, DLST, PKM, MCCC2, FLNA, ACADVL, MYH9, RPL7A, PCCB, CYC1, MATR3, HNRNPM, ALDOA, PEBP1, MAP4, GOT2, RPL13, CBR1, NID1, ETFB, PPIA, RPL7, HBA1, ATP5PO, TPM3, FLNB, KRT18, HSP90AB1, HADH, RPL4, HADHB, TUBB, EZR, HK1, H1-2, COL1A2, SPTBN1, HNRNPL, SFPQ, IMMT, ETFA, GANAB, FABP3, GSN, YWHAE, ANXA4, H1-0, EEF2, LMNA, COL4A2, ASAH1, ACAA2, HSPA5, HNRNPA2B1, APOA1, HSP90B1, FN1, TUFM, TF, ATP6V1E1, LDHA, TKT, PRDX5, HSPB1, HADHA, MDH2, ACO2, FH, IDH2, CRYZ, UQCRC2, SCIN, LGALS3, LAMC1, AIFM1, CTSD, HSPE1, COL6A3, ATP1A1, AK2, SPTAN1, RPL8, IDH3A, SLC25A4, ALDH6A1, COL1A1, NUCLEOLIN, OGDHL, COL6A1, VDAC2, PLEC, CLTC, ATP5F1A, CS
Column: oncotarget-11-3998-s003.xlsx-cancer_group_overlap-Unnamed_3

Genes (466): BCKDHA, DHRS7, LAMA5, ENO1, PSMD2, SLC4A1, C1QBP, PFKP, AKR7A2, HNRNPA2B1, HADHB, IARS2, AGRN, SNX2, LGALS3, CNDP2, AHNAK, PCBP1, TPM3, RPL10A, ATP5F1A, COL4A2, ATP6V1B1, FABP3, PGM1, SLC25A4, MT-CO2, PPP2R1A, HIBADH, VAT1, CFH, ATP5F1B, ANXA1, MACROH2A1, MPC2, XRCC5, DCXR, LDHB, CAPZB, EEF2, ETFA, ATP6V0A4, HPX, APEX1, ACSS1, RPL8, BGN, DECR1, GSN, WDR1, FLNA, ALDH2, NID1, UBA1, ANXA5, EIF4A1, CAP1, GDI2, NES, HP1BP3, HRG, VDAC1, ALDH6A1, MAPK1, NUCLEOLIN, ACSL1, LRPPRC, ECHDC3, APOE, GPD2, UQCRQ, GSTP1, GANAB, MYH14, IDH3B, DDX17, NID2, GPX1, CYC1, PPIA, ITGB1, TRIM28, SRSF3, IMMT, CALD1, EEF1G, CPT2, PDHA1, FH, NCBP2AS2, ABHD14B, RAN, ALDH5A1, CYCS, AFG3L2, GDI1, RPS11, SLC25A3, SPTAN1, RAB7A, SUCLG1, COL6A3, GSTK1, ECI2, CFL1, CYB5R1, SERPINB1, TUBB2A, CNN3, UQCRC2, HNRNPU, GC, SOD2, HNRNPD, LIMA1, RPS27L, MATR3, ATP5F1C, ANXA6, RTCB, UBE2I, SPR, SOD1, RPS5, ACAT1, CTNND1, HSP90AA1, TGFBI, RAB5C, MDH1, FDXR, HNRNPL, MYH11, CISD1, ACAA2, ATP5PF, MCCC1, RPS23, CAPN1, A2M, ILF3, CP, HBB, STIP1, CS, HLA-A, RPSA, MYL6, CKB, LUM, CBR1, TALDO1, HNRNPA1, PCCB, PRDX6, CLIC1, TNS1, BCAT2, PLCG2, TF, APMAP, SHMT2, ESD, AIFM1, TUFM, HBA1, PRDX3, COX6C, H1-2, PA2G4, RPS16, ALDH1L1, LDHD, PDHB, PPA2, PGK1, TOMM22, COL1A1, SCCPDH, PDLIM5, CHCHD3, MDH2, DBT, LAMB2, NSFL1C, LAMC1, RPL5, MSN, ATP5PD, RPL6, TXNDC5, NIPSNAP1, LDHA, TXNL1, SAMM50, PCK2, HNRNPM, RPS13, MVP, CANX, FTH1, RPL7, ATP5MG, COL18A1, CKMT2, COX6B1, PHB2, GPI, ETFB, TKT, FBN1, PDHX, COL1A2, PNPO, RPS20, HADHA, ATP6V1D, NHERF1, RPL15, CPT1A, APEH, XRCC6, NONO, COA3, IQGAP1, CAND1, HEXA, DLD, ALDH1A1, PLS3, EZR, PITRM1, ACO2, SERPINC1, OXCT1, RNH1, PTBP1, VIM, LMNB2, CFB, PPIB, HNRNPK, S100A6, PFKL, MTHFD1, PKM, RPS2, SERPINA3, HSP90B1, ALDH7A1, ACSS3, PDIA6, PHB1, AHCY, PRDX5, YWHAZ, GAA, VDAC2, GAPDH, LASP1, HSDL2, UQCRB, HSPE1, CALR, PEBP1, LMNA, RPL4, SCIN, SFPQ, SCO1, EHD4, CYB5R3, RPL21, GNB1, FGA, PGRMC2, COX5B, FLNB, EEF1D, RPL18, TINAGL1, LAP3, PDCD6IP, FGG, ALDOA, ARPC4, MMUT, ALDH9A1, COL6A1, AK3, TCP1, ATP6V1E1, FN1, NNT, ACADS, FGB, CA2, HK1, WARS1, H1-0, PSMA1, PRKCSH, TPI1, ALDH4A1, COX4I1, MCCC2, HNRNPUL2, PMPCB, HSPA5, PEPD, AUH, HSD17B10, PDIA4, PFKM, DLST, FTL, PLG, RAB11B, OGDH, CA12, PGLS, APRT, HADH, SLC25A5, SDHB, ETFDH, HSPB1, IVD, ATP1A1, MYEF2, HSPA8, CAT, SRI, GSTO1, TPP1, TUBB, RPS3A, PYGB, ARHGAP18, COL6A2, EIF4H, FAM162A, RPLP2, RTN4, TLN1, HBD, ACADVL, TAGLN2, SQOR, ACADM, PRKDC, H4C1, TNC, LONP1, CRYZ, SLC25A11, DMTN, PDIA3, OGDHL, KRT18, CLU, ATP1B1, ATP6V0D2, NPM1, PLEC, GOT2, ACADSB, HSPA9, PNPT1, MYH9, ATP5PB, YWHAE, IDH2, ACTN4, GOT1, TMSB4X, PARK7, APOA1, CTTN, SDHA, HIBCH, EPS8, KCTD12, HYOU1, CCT3, DLAT, IDH3A, SUCLA2, HNRNPC, COX5A, AK2, PSME1, HPRT1, CAPG, HNRNPA3, GPHN, ECHS1, RPS9, RPS3, CKMT1A, PPA1, GRHPR, SNTB1, VTN, ATP5MF, DUT, ACO1, VCL, ASAH1, CLYBL, VCP, TST, KGD4, DBI, SUB1, P4HB, PGRMC1, RPL13, CAPN2, GLTP, ALDH1B1, CCT7, RPL7A, SERPING1, TRAP1, APOA4, SERPINA1, ABHD11, PGAM1, C3, MAP4, ANXA4, DHX9, RALY, PRDX2, CA1, UQCRC1, SPTBN1, ITIH4, PCBD1, ARL6IP5, HNRNPR, ARHGDIA, NDUFAF4, MRPL15, ANP32A, A1BG, HSPD1, TMPO, CTSD, CLTC, SUCLG2, ANXA11, DYNC1H1, DNM1L, RPL3, GFM1, NIPSNAP2, ECI1, PRDX1, ATP6V1A, ATP5PO, PCCA, HSP90AB1, HSPG2, C4A
Column: oncotarget-11-3998-s003.xlsx-cancer_group_overlap-Unnamed_9

Genes (455): PPIA, LAMB2, CLIC1, CAT, CLIC4, HRG, MSN, S100A10, HNRNPK, TINAGL1, UBA1, HNRNPC, PRDX1, GOT1, TPD52L2, EEF1D, LGALS3, GSS, IDH2, EEF1G, CTSD, NCBP2AS2, AZGP1, A2M, SND1, VAT1, PARK7, SERPINB1, GSN, A1BG, DDX17, ALDH2, ARPC1B, PDIA4, APOA4, HNRNPL, PA2G4, GET3, ORM1, CTNND1, MYL6, WDR1, GSTO1, YWHAE, CAND1, EHD2, CCT8, HGD, RPS5, S100A4, CAPG, HK1, HPX, ATP5F1B, PGAM1, PHGDH, ACTN4, CAP1, CFL1, SELENBP1, CSRP2, PEBP1, YWHAZ, CANX, LAMC1, FGG, EIF4G1, TAGLN2, RPL4, ALDH1L1, CAPZB, CNN3, RPS2, CYB5R3, PRELP, DPYSL3, MAPK1, ATP6V1B2, HSP90AB1, CRYZ, TUBB, HNRNPH3, ORM2, GAA, ACTR2, LMNB1, OGDH, ACADM, HLA-A, IQGAP1, KRT18, RPL7A, ATP5F1A, PSMD2, HSPA9, DPYSL2, MYH11, SLC4A1, ATP1A1, SDHA, PHB1, GNB1, TALDO1, SPTBN1, VWF, MAT2A, PDCD6IP, CA2, PGM1, COL1A1, YWHAH, HNRNPA3, FDXR, RPS20, AK2, SNX2, TPM4, PYGL, GPX3, CRYAB, H1-0, CAPNS1, MAOB, TGM2, AKR7A3, FGA, LDHB, HP1BP3, HNRNPUL2, LMNB2, ACAA2, ARL6IP5, TMPO, HBA1, SAMHD1, ENO2, TPI1, ACSM2B, NID2, LTA4H, DBI, TXNDC5, TGFBI, RAB7A, RPL10A, COL12A1, APEX1, HNRNPH1, NES, ETFA, VCL, ITIH4, CBR1, RPL23A, VTN, NAMPT, LMNA, NONO, PAICS, COL18A1, TUFM, APOA1, COL6A3, PKM, HSP90AA1, DYNC1H1, S100A6, NHERF1, SERPINH1, ETFB, GPI, H1-5, CLTC, NIT2, ENO1, SEC23A, ACY1, FGB, HDGF, ATP5PO, BKGD, GSTA2, BGN, PDIA3, RPL19, KHSRP, TNC, PFKP, CCT3, VIM, RPL18, AKR7A2, HMOX1, TAGLN, WARS1, TUBB6, RAB5C, MACROH2A1, XRCC6, ADH5, GATM, VCP, KNG1, ITGB1, FTL, MDH1, PGLS, PSMB2, PDIA6, ESD, PSMA1, PRDX5, PSMA3, GORASP2, PNPO, SERPINA3, RPLP2, TPM3, RPL8, PRDX6, PRDX2, RPS23, AIFM1, ANXA4, COL4A2, HBB, HSPG2, QDPR, ACAT1, ISYNA1, ILK, AK4, RPL3, GBE1, PPP2R1A, RPS11, PTGR1, TF, RPS9, GSTT1, CA1, MYO1C, GC, CALD1, ASS1, POSTN, DNM2, CNDP2, ICAM1, TXNL1, UGT1A6, ACO2, CCT7, YWHAB, PYGB, LCP1, TTR, RPL6, PTBP1, SERPING1, H4C1, GSTP1, APRT, ANXA6, CAPN2, HNRNPU, RTN4, RPL13, PGRMC2, CLU, GDI2, FLNB, KCTD12, CSRP1, HNRNPR, LGALS1, SH3BGRL, CMBL, AKR1A1, SLC25A3, LIMA1, CFB, ENPEP, RPS16, LAP3, CS, ASPA, ACTN1, DLST, PLEC, CA12, HBD, FH, RAB14, LAMA5, NDRG1, ALDOC, CALR, SRI, LUM, AHCY, LASP1, BLVRB, PGRMC1, PHB2, ITIH1, CSPG4, RAN, EIF4A1, APOE, ZYX, TPP1, CYB5A, ILF3, PCBP1, CAPN1, CAV1, GDI1, IDH1, RPN1, HNRNPM, ANXA5, MOGS, GPX1, SRSF3, RRBP1, ECHS1, GAPDH, NID1, PRDX3, XRCC5, RTCB, ALDOA, PPIB, PNP, ANXA1, EHD1, TYMP, RPL21, PRKDC, EHD4, AHNAK, C3, SERPINC1, DDAH1, GLOD4, HSP90B1, ELAVL1, ATIC, BHMT, DHX9, ALDH1A1, FSCN1, RPL7, LPP, MTHFD1, OGN, ACADVL, PLS3, PDLIM1, HNRNPA1, CRIP2, H1-2, COL1A2, EEF2, SOD2, TLN1, RPSA, ACLY, PRKCSH, DECR1, CAVIN1, ARHGDIA, SOD1, ANP32A, NPM1, RPLP0, COL6A2, HYOU1, FLNA, RPS13, SPTAN1, STIP1, RCN1, HSPB1, ARPC4, HADHB, NNMT, P4HB, MYH9, TMSB4X, LDHA, FN1, MVP, RPL5, HCLS1, RPL15, HSPA8, HLA-DRB1, S100A9, C9, ITIH2, COL6A1, RNH1, HSPE1, CPNE1, TNS1, PGK1, CP, AGRN, MAP4, AMPD2, ACO1, PDLIM5, PFKL, SERPINA1, ACSL1, C4A, RPS19, EIF4H, ATP6V1A, HADHA, CTTN, PLG, TKT, HNRNPA2B1, MYH10, SFPQ, PFN1, PSME1, NUCLEOLIN, PSMB8, SHMT1, FTH1, FAH, GSTK1, SLC2A1, HSPD1, UBE2I, ALDH7A1, EZR, HSPA5, IMMT, MATR3, RPS27L, GANAB, ALDH9A1, MDH2, CFH, GOT2, RPS3A, AKR1B1, FBN1, CORO1A, ANPEP
Column: oncotarget-11-3998-s003.xlsx-cancer_group_overlap-Unnamed_15

Genes (129): ALDOA, CAPN1, ACTG1, LMNB2, NME2, SELENBP1, PRKCSH, CAND1, RPS11, MATR3, PGLS, RPS3, RPS23, HSPA8, LAP3, VCP, HNRNPK, RPL10A, MAP4, PGRMC1, RPL15, IQGAP1, HNRNPUL2, DDX17, CAPG, RPS20, HP1BP3, PARK7, GDI1, EEF1D, RPL18, VAT1, RPL3, RPS16, UBA52, TPI1, TXNL1, RAB11B, RPS3A, MACROH2A1, GSN, APRT, HSPA1B, PDIA3, CALR, PYGB, DYNC1H1, AKR7A2, HNRNPA2B1, PPIB, H1-2, RPN1, TUBB4B, ARF3, ELAVL1, UBE2I, PRDX6, HSPA5, PSMA1, CTNND1, NONO, PRDX1, RPL5, UBA1, MYL12A, GDI2, RPS4X, PDLIM5, PPP2R1A, ANP32A, PGRMC2, DBI, TPM3, EEF2, ARHGDIA, RPL6, CTTN, GNB1, ANXA5, RAB7A, RPL7A, CAPZB, PABPC1, PPIA, TKT, CALM3, S100A6, SRSF3, RAB5C, CA2, HSP90AA1, SFPQ, RPSA, RPLP2, YWHAZ, HNRNPM, EEF1G, RPS2, PRKDC, MYH9, RNH1, PSME1, ACO1, HNRNPL, HSP90B1, HSPB1, HSP90AB1, HNRNPC, CCT3, TUBA1A, ARL6IP5, RPL4, ADH5, WARS1, RPL13, TMSB4X, RPL7, WDR1, RTCB, HNRNPR, RPS9, CANX, AHCY, STIP1, PA2G4, SUB1, NPM1, RAN, ALDH9A1
Column: oncotarget-11-3998-s007.xlsx-submitted_genes_group3-CLTC

Paper: PMC7646834 (part 2 of 2)
